Source: Rummagene, which extracts columns of genes from supplementary tables. Genes are given as human symbols even where the study used another organism, and not in the table's order.

Genes (6): SH2D1A, XIAP, STX11, RAB27A, LYST, UNC13D
Column: aml-24-051.nxml--Genas
Caption: pasireikšti ankstyvoje vaikystėje. Pirminių imunodeficitų, pasireiškiančių akių ir odos albinizmu, klinikiniai, laboratoriniai radiniai apibendrinti **2 lentelėje**  Pirminiai imunodeficitai su akių ir odos albinizmuCHS1RAB27AADTB3APLDNLAMTOR2

Paper: PMC5467963
